Paper: PMC5990851
Source: Rummagene, which extracts columns of genes from supplementary tables. Genes are given as human symbols even where the study used another organism, and not in the table's order.

Column: fmicb-09-01002.nxml--Sample
Caption: Ward algorithm on Bray-Curtis viral and prokaryotic OTU distances in VEGAN (Oksanen et al., 20**1**)  List of the samples analyzed in the study, along with the relevant physicochemical variables measuredS1S2S3S4S5S6S7S8S9S10S11S12S13S14S15S16S17S18S19S20S21S22S23S24S25S26S27
Genes (15): RPS23 RPS27 RPS17 RPS25 RPS15 RPS16 RPS26 RPS20 RPS5 RPS13 RPS19 PSMD1 RPS18 RPS24 RPS21
